Paper: PMC11293580
Source: Rummagene, which extracts columns of genes from supplementary tables. Genes are given as human symbols even where the study used another organism, and not in the table's order.

Column: mmc2.xlsx-Table_S1-Table_S1_FPKM_expression_values_of_genes_related_to_this_study_in_K562_cells_data_from_ENCODE_https_www_encodeproject_org_related_to_STAR_METHODS
Genes (10): FTL HK1 HKDC1 NEUROG3 RPS19 SRGN SUPV3L1 TACR2 TSPAN15 VPS26A
